Gene lists read by software from the paper's tables and supplementary files (Rummagene). Names were converted to human gene symbols, whatever the organism studied; row order is not kept.

Genes (56): KIR2DL1, KIR3DL3, GATA3, VSIG4, STAT6, NOS2, STAT1, KIR2DL4, IFNG, IRF5, IL17A, KIR2DL3, KIR3DL2, TNF, GZMB, CEACAM8, CD163, CCR7, CTLA4, KIR2DS4, CD19, HLA-DPA1, IL10, CD79A, STAT5A, PDCD1, ITGAM, HAVCR2, STAT5B, NRP1, CCL2, CD3D, CD1C, CD2, CSF1R, STAT4, CD86, HLA-DPB1, TBX21, KIR3DL1, STAT3, CD3E, FOXP3, IL13, CCR8, BCL6, MS4A4A, CD8A, PTGS2, CD8B, HLA-DRA, ITGAX, LAG3, HLA-DQB1, CD68, TGFB1
Column: fonc-12-824235.nxml--Gene_markers
Caption: ( Figure 5A ). Further, the TIMER database was also used for further analysis. **Table 3**  Correlation analysis between PLIN2 and immune cell infiltrations in OSCC samples using TIMERCD8ACD8BCD3DCD3ECD2CD19CD79ACD86CSF1RCCL2CD68IL10NOS2IRF5PTGS2CD163VSIG4MS4A4ACEACAM8ITGAMCCR7KIR2DL1KIR2DL3KIR2DL4KIR3DL1KIR3DL2KIR3DL3KIR2DS4HLA-DPB1HLA-DQB1HLA-DRAHLA-DPA1CD1CNRP1ITGAXTBX21STAT4STAT1IFNGTNFGATA3STAT6STAT5AIL13BCL6STAT3IL17AFOXP3CCR8STAT5BTGFB1PDCD1CTLA4LAG3HAVCR2GZMB

Paper: PMC8967322
